Source: Rummagene, which extracts columns of genes from supplementary tables. Genes are given as human symbols even where the study used another organism, and not in the table's order.

Genes (925): AACS, AADAC, AAMP, AARS1, AASS, ABAT, ABCD3, ABCF3, ABHD14B, ACAA2, ACACB, ACAD9, ACADL, ACADM, ACADS, ACADSB, ACADVL, ACAT1, ACAT2, ACIN1, ACLY, ACO1, ACO2, ACOT12, ACOX1, ACSF2, ACSL1, ACSL5, ACSM1, ACSM3, ACSM5, ACSS1, ACSS2, ACTA2, ACTN1, ACTR1A, ACTR2, ACY3, ADD1, ADD3, ADH5, ADK, ADSL, AFG3L2, AGL, AGRN, AGXT2, AHCY, AHCYL1, AHCYL2, AHNAK, AHNAK2, AHSA1, AIFM1, AK4, AKAP12, AKAP8, AKAP9, AKR1A1, AKR1C4, ALDH1A1, ALDH1L1, ALDH2, ALDH3A2, ALDH4A1, ALDH5A1, ALDH6A1, ALDH7A1, ALDH8A1, ALDH9A1, ALDOB, ALDOC, ALYREF, AMACR, ANK2, ANK3, ANKFY1, ANKRD17, ANPEP, AP1B1, AP2B1, AP3B1, APEH, API5, APMAP, APOA1, APOA4, APOE, AQR, ARCN1, ARF3, ARF4, ARFGEF1, ARFGEF2, ARG1, ARHGEF1, ARHGEF12, ARPC2, ARPC4, AS3MT, ASCC3, ASPH, ASS1, ATP13A1, ATP1A1, ATP1A2, ATP1A3, ATP2A2, ATP5F1A, ATP5F1B, ATP5F1C, ATP5PB, ATP5PD, ATP6V1A, ATP6V1B2, ATP6V1C1, ATP6V1E1, ATP6V1H, ATXN10, ATXN2, ATXN2L, BAG3, BCAP31, BCL2L13, BCLAF1, BDH2, BHMT, BIRC6, BKGD, BLMH, BLVRA, BLVRB, BPHL, BRAP, C9, CA2, CA3, CAD, CALB1, CALD1, CALM1, CAPZB, CAST, CAT, CAVIN1, CAVIN2, CCAR2, CCDC25, CCDC9, CCS, CCT2, CCT3, CCT4, CCT5, CCT7, CDC42BPB, CDK5RAP3, CERT1, CES3, CFDP1, CHDH, CHERP, CKAP4, CLIP1, CLIP2, CLMN, CLU, CLUH, CNBP, CNDP2, CNN2, CNOT1, CNOT12, CNOT4, COL12A1, COL14A1, COL6A1, COL6A2, COL6A3, COL6A5, COL6A6, COPA, COPB1, COPB2, COPG1, COPG2, COPS2, COX5A, CPN2, CPS1, CPSF6, CROT, CRYL1, CRYZ, CSAD, CSDE1, CSE1L, CSPG4, CSRP1, CTH, CTNNB1, CUL1, CUL2, CUL5, CYB5A, CYB5R3, CYC1, CYP2C8, CYP2E1, CYP2F1, CYP4B1, DAB2, DAG1, DAP3, DARS1, DBN1, DBT, DCN, DDB1, DDOST, DDX1, DDX17, DDX39A, DDX5, DDX6, DGLUCY, DHX15, DHX29, DHX30, DHX9, DICER1, DIS3L2, DLAT, DLD, DLG1, DLST, DMGDH, DNAJA1, DNAJC13, DNAJC3, DNM1, DNM1L, DNM2, DPEP1, DPT, DPYS, DPYSL2, DST, DYNC1H1, DZIP3, ECHS1, ECI1, ECM1, ECPAS, EDC4, EEA1, EEF1A1, EEF1G, EEF2, EEFSEC, EFL1, EFTUD2, EHHADH, EIF2B5, EIF2S1, EIF3A, EIF3B, EIF3D, EIF3E, EIF3G, EIF3H, EIF3I, EIF3J, EIF3L, EIF4A1, EIF4A2, EIF4A3, EIF4B, EIF4ENIF1, EIF4G2, EIF4G3, EIF5, EIF5B, EMILIN1, ENO1, ENO3, ENPEP, ENTPD5, EPB41, EPB41L1, EPHX2, EPRS1, ERAP1, ESYT1, ETF1, ETFA, ETFB, ETFDH, EXOC3, EXOC4, EXOC8, F2, FAF1, FAH, FARSA, FARSB, FASN, FASTKD2, FASTKD4, FASTKD5, FBP1, FH, FKBP15, FKBP4, FLNA, FLNB, FMO1, FMO5, FMR1, FN1, FNDC3B, FRAS1, FREM2, FTH1, FTL, FUS, FXR2, GAK, GALM, GAPDH, GAPVD1, GARS1, GBE1, GBF1, GCC2, GCDH, GCLC, GCLM, GCN1, GDA, GDI1, GDI2, GEMIN5, GFM1, GFM2, GFPT1, GIGYF2, GLG1, GLO1, GLOD4, GLS, GLUD1, GLUL, GLYAT, GLYCTK, GMPS, GNMT, GOLGA3, GOLGA4, GOLGB1, GOT1, GOT2, GPD1, GPHN, GPT, GRIPAP1, GRSF1, GSPT1, GSR, GSS, GSTZ1, GTPBP1, GUCY1B1, GUF1, GYG1, GYS2, H2AX, H4C3, H6PD, HAAO, HABP4, HADH, HADHA, HADHB, HAGH, HAL, HARS1, HBB, HBS1L, HDAC6, HECTD1, HELZ, HELZ2, HGD, HINT1, HK1, HMGB1, HMGCS2, HMGN5, HNRNPA2B1, HNRNPAB, HNRNPD, HNRNPK, HNRNPM, HNRNPU, HNRNPUL1, HPD, HSD11B1, HSD17B11, HSD17B4, HSDL2, HSP90AB1, HSP90B1, HSPA12A, HSPA4, HSPA4L, HSPA5, HSPA8, HSPA9, HSPD1, HSPG2, HSPH1, HTATSF1, HTT, HUWE1, HYKK, IARS1, IARS2, IDE, IDH1, IDH2, IDH3A, IFIH1, ILF2, IMMT, IMPA1, INPPL1, IPO7, IPO9, IQGAP1, IQGAP2, IQSEC1, IREB2, ITGA1, ITGA3, ITIH1, ITIH2, ITIH4, ITIH5, ITPRID2, KANK2, KARS1, KCTD12, KHDRBS1, KIF13B, KIF1C, KIF21A, KIF5B, KLC4, KNG1, KPNA3, KPNB1, KTN1, KYNU, LACTB2, LAMA1, LAMA2, LAMA4, LAMC1, LAP3, LARP1, LARP4, LARP4B, LARS1, LCP1, LDHA, LDHB, LDHD, LIFR, LIMA1, LONP1, LRBA, LRP1, LRPAP1, LRPPRC, LRRC59, LRRK2, LSM12, LTA4H, LUM, LYPLA1, MACF1, MANF, MAPRE3, MARS1, MAT1A, MCCC1, MDH1, MDH2, ME1, MFAP1, MFN2, MIA3, MKRN2, MLEC, MMRN2, MMUT, MON2, MOV10, MRPL1, MRPL11, MRPL12, MRPL13, MRPL19, MRPL21, MRPL28, MRPL3, MRPL37, MRPL44, MRPS10, MRPS2, MRPS22, MRPS23, MRPS27, MRPS30, MRPS31, MRPS35, MRPS5, MRPS9, MSRA, MTDH, MTHFD1, MTIF2, MTOR, MTPAP, MVP, MYBBP1A, MYEF2, MYH10, MYH14, MYH9, MYL6, MYLK, MYO18A, MYO1D, MYO6, NAA15, NACA, NARS1, NCAM1, NCDN, NCEH1, NDUFV1, NDUFV2, NDUFV3, NEDD4, NES, NFS1, NHLRC2, NID1, NID2, NISCH, NME1-NME2, NMI, NMT1, NOA1, NPEPPS, NPM1, NPNT, NRDC, NSUN2, NUCKS1, NUCLEOLIN, NUFIP2, NUMA1, OASL, OGDH, OLA1, OPA1, OPLAH, OTC, OTUD4, OXCT1, P4HB, PA2G4, PAH, PAICS, PAIP1, PALS2, PAN3, PAPSS2, PARP9, PATL1, PBLD, PC, PCBD1, PCCA, PCCB, PCK1, PDCD11, PDE2A, PDGFRB, PDHA1, PDIA3, PDIA4, PDIA6, PDXK, PDZK1, PEBP1, PFKL, PGD, PGK1, PGM1, PGM3, PIPOX, PITPNB, PITRM1, PKM, PLEC, PLS1, PLS3, PLVAP, PLXNB2, PNPT1, POLR2A, POLR2B, POR, POSTN, PPA1, PPA2, PPCS, PPIA, PPL, PPP1R21, PPP1R7, PPP3CB, PPP5C, PRDX2, PRDX3, PRDX5, PRDX6, PRELP, PREP, PREPL, PRKAR2A, PRPF19, PRPF40A, PRRC2C, PSMA3, PSMA4, PSMA6, PSMC1, PSMC2, PSMC5, PSMD1, PSMD11, PSMD12, PSMD13, PSMD2, PSMD5, PTBP1, PTCD2, PTCD3, PTER, PTGR3, PTPRA, PUM1, PUM2, PYGB, PYGL, QARS1, QDPR, QKI, R3HDM2, RAB11B, RAB2A, RAB3GAP1, RAB3GAP2, RABGAP1, RABGAP1L, RAI14, RALY, RAN, RANGAP1, RAP1GDS1, RARS1, RARS2, RB1CC1, RBBP6, RBM17, RBM25, RBM26, RBM8A, RGN, RIGI, RIPK1, RNF213, RNF214, ROCK2, RPL10, RPL13, RPL18, RPL19, RPL23A, RPL3, RPL34, RPL4, RPL5, RPL7, RPL8, RPL9, RPLP0, RPN1, RPN2, RPS11, RPS12, RPS13, RPS14, RPS15A, RPS19, RPS2, RPS20, RPS3, RPS5, RPS6, RPS7, RPSA, RPUSD4, RTCB, RTRAF, RUVBL2, S100A14, SAMD9L, SAMM50, SARDH, SARS1, SBDS, SCP2, SCRN2, SDHA, SEC16A, SEC23IP, SEC24C, SEC24D, SEC61A1, SEC63, SECISBP2L, SEPHS2, SEPTIN11, SEPTIN2, SERPINH1, SF3A1, SF3A3, SF3B1, SF3B2, SF3B3, SF3B4, SFN, SHFL, SHMT1, SHTN1, SKIC3, SLC12A1, SLC12A3, SLC22A6, SLC22A8, SLC25A3, SLC34A1, SLC3A2, SLIRP, SMARCC2, SMC1A, SMC3, SMG1, SND1, SNRNP200, SNRNP70, SNX2, SNX27, SNX7, SOD1, SON, SORD, SORL1, SPTAN1, SPTB, SPTBN1, SPTBN2, SRP54, SRP68, SRRM1, SRRT, SRSF1, SRSF10, SRSF4, SRSF5, SRSF6, SSB, ST13, STAB1, STRAP, STRBP, STT3A, STXBP1, SUB1, SUCLA2, SUCLG1, SUCLG2, SUGCT, SUGT1, SUMO1, SUPT16H, SUPT5H, SUPT6H, SUPV3L1, SYNE1, SYNE2, SYNJ1, TAGLN, TAGLN2, TALDO1, TARDBP, TARS1, TBC1D9B, TCP1, TDRD3, TDRD7, TFAM, TFG, TGFBI, THBS1, THNSL2, THOC1, THRAP3, TIPRL, TKFC, TKT, TLN2, TMEM205, TMX3, TNC, TNRC6B, TNS1, TOMM70, TOP3B, TPI1, TPP2, TPR, TRA2A, TRA2B, TRAP1, TRAPPC8, TRIM25, TRIM28, TRIM56, TRIP11, TRNAU1AP, TSN, TSNAX, TUBA1B, TUBB4A, TUT7, TXN, TXNRD1, UBA1, UBA2, UBE3A, UBR4, UFL1, UFM1, UGDH, UGP2, UGT1A1, UGT1A6, UGT2B28, UPF1, UPF2, UQCRC2, UROC1, USO1, USP10, USP15, USP19, USP24, USP47, USP5, USP7, USP9X, UTRN, VAPA, VCAN, VCP, VPS13C, VPS13D, VPS35, VPS50, VPS51, VPS53, VPS8, VWA5A, VWA8, VWF, WDR1, WDR6, XPNPEP1, XPO1, XRN1, XYLB, YARS1, YBX1, YLPM1, YTHDC2, YWHAB, YWHAH, YWHAQ, YWHAZ, ZC3H14, ZC3H7A, ZC3H7B, ZC3HAV1, ZCCHC24, ZMPSTE24, ZNFX1, ZRANB2, ZZEF1
Column: 41467_2023_37494_MOESM4_ESM.xlsx-organ_RBPs_in_published_reports-ID_Hs
Caption: of the brain, kidney, and liver from adult C57BL6/J mice. b RT-qPCR analysis of **1**  Supplementary Data 1

Genes (227): AACS, AADAC, AAMP, AASS, ABAT, ABHD14B, ACACB, ACOT12, ACOX1, ACSF2, ACSL5, ACSM1, ACSM3, ACSM5, ACSS1, ACTR1A, ACY3, AGXT2, AHCYL1, AKR1C4, ALDH1L1, ALDH3A2, ALDH4A1, ALDH8A1, ALDOB, AMACR, ANK2, ANPEP, APMAP, APOA1, APOA4, APOE, AS3MT, ATP1A2, ATP1A3, ATP5PD, BCL2L13, BHMT, BKGD, BLVRA, BPHL, BRAP, C9, CA3, CALB1, CCS, CDK5RAP3, CERT1, CES1, CES3, CHDH, CLIP2, CLMN, COL12A1, COL6A2, COL6A3, COL6A5, COL6A6, CPN2, CROT, CRYL1, CRYZ, CSAD, CSPG4, CUL5, CYB5A, CYP2C8, CYP2E1, CYP2F1, CYP4B1, DAB2, DGLUCY, DNAJC3, DPEP1, DPT, DPYS, ECM1, EEFSEC, EFL1, EHHADH, EIF3F, EMILIN1, ENO3, ENPEP, ENTPD5, EPB41L1, EPHX2, ERAP1, ETFDH, F2, FBP1, FMO1, FMO5, FRAS1, FREM2, FTCD, FTL, GALM, GFM2, GLUL, GLYAT, GLYCTK, GNMT, GPD1, GPT, GSDMD, GSS, GUCY1B1, GYG1, GYS2, H6PD, HAAO, HAGH, HAL, HGD, HMGCS2, HPD, HSD11B1, HSD17B11, HSDL2, HYKK, IFIH1, IQSEC1, ITIH1, ITIH2, ITIH4, ITIH5, KIF13B, KIF21A, KLC4, KNG1, KYNU, LACTB2, LAMA1, LAMA4, LAMC1, LDHD, LIFR, LRPAP1, LRRK2, LSM12, LUM, MAPRE3, MCCC1, MCCC2, ME1, MFN2, MMRN2, MMUT, MSRA, MYH11, NCAM1, NDUFV2, NFS1, NID1, NID2, NMI, NPNT, OPLAH, OTC, PAH, PAN3, PARP9, PBLD, PCCA, PCCB, PCK1, PDE2A, PDGFRB, PDZK1, PIPOX, PKLR, PLVAP, PLXNB2, POSTN, PPP1R21, PPP1R7, PPP3CB, PRELP, PTGR3, PTPRA, RAB11B, RABGAP1L, RGN, RIGI, RIPK1, SAMD9L, SARDH, SCRN2, SEPHS2, SERPINA1, SERPINA3, SHMT1, SHTN1, SLC12A1, SLC12A3, SLC22A6, SLC22A8, SLC34A1, SLC39A7, SNX2, SNX7, SOD2, SPTB, STAB1, SUGCT, SYNJ1, TGFBI, THBS1, THNSL2, THOC1, TMX3, TNC, TRAPPC8, TUBB4A, UGT1A1, UGT1A6, UGT2B10, UGT2B28, UROC1, VCAN, VPS50, VPS53, VPS8, VWA8, VWF, XYLB
Column: 41467_2023_37494_MOESM4_ESM.xlsx-Novel_RBPs-Gene_name_Hs
Caption: of the brain, kidney, and liver from adult C57BL6/J mice. b RT-qPCR analysis of **1**  Supplementary Data 1

Genes (215): AACS, AADAC, AAMP, AASS, ABAT, ABHD14B, ACACB, ACOT12, ACOX1, ACSF2, ACSL5, ACSM1, ACSM3, ACSM5, ACSS1, ACTR1A, ACY3, AGXT2, AHCYL1, AKR1C4, ALDH1L1, ALDH3A2, ALDH4A1, ALDH8A1, ALDOB, AMACR, ANK2, ANPEP, APMAP, APOA1, APOA4, APOE, AS3MT, ATP1A2, ATP1A3, ATP5PD, BCL2L13, BHMT, BKGD, BLVRA, BPHL, BRAP, C9, CA3, CALB1, CCS, CDK5RAP3, CERT1, CES3, CHDH, CLIP2, CLMN, COL12A1, COL6A2, COL6A3, COL6A5, COL6A6, CPN2, CROT, CRYL1, CRYZ, CSAD, CSPG4, CUL5, CYB5A, CYP2C8, CYP2E1, CYP2F1, CYP4B1, DAB2, DGLUCY, DNAJC3, DPEP1, DPT, DPYS, ECM1, EEFSEC, EFL1, EHHADH, EMILIN1, ENO3, ENPEP, ENTPD5, EPB41L1, EPHX2, ERAP1, ETFDH, F2, FBP1, FMO1, FMO5, FRAS1, FREM2, FTL, GALM, GFM2, GLUL, GLYAT, GLYCTK, GNMT, GPD1, GPT, GSS, GUCY1B1, GYG1, GYS2, H6PD, HAAO, HAGH, HAL, HGD, HMGCS2, HPD, HSD11B1, HSD17B11, HSDL2, HYKK, IFIH1, IQSEC1, ITIH1, ITIH2, ITIH4, ITIH5, KIF13B, KIF21A, KLC4, KNG1, KYNU, LACTB2, LAMA1, LAMA4, LAMC1, LDHD, LIFR, LRPAP1, LRRK2, LSM12, LUM, MAPRE3, MCCC1, ME1, MFN2, MMRN2, MMUT, MSRA, NCAM1, NDUFV2, NFS1, NID1, NID2, NMI, NPNT, OPLAH, OTC, PAH, PAN3, PARP9, PBLD, PCCA, PCCB, PCK1, PDE2A, PDGFRB, PDZK1, PIPOX, PLVAP, PLXNB2, POSTN, PPP1R21, PPP1R7, PPP3CB, PRELP, PTGR3, PTPRA, RAB11B, RABGAP1L, RGN, RIGI, RIPK1, SAMD9L, SARDH, SCRN2, SEPHS2, SHMT1, SHTN1, SLC12A1, SLC12A3, SLC22A6, SLC22A8, SLC34A1, SNX2, SNX7, SPTB, STAB1, SUGCT, SYNJ1, TGFBI, THBS1, THNSL2, THOC1, TMX3, TNC, TRAPPC8, TUBB4A, UGT1A1, UGT1A6, UGT2B28, UROC1, VCAN, VPS50, VPS53, VPS8, VWA8, VWF, XYLB
Column: 41467_2023_37494_MOESM4_ESM.xlsx-Novel_RBPs-ID_Hs
Caption: of the brain, kidney, and liver from adult C57BL6/J mice. b RT-qPCR analysis of **1**  Supplementary Data 1

Genes (1384): A1CF, AACS, AADAC, AADAT, AAK1, AAMP, AARS1, AASS, ABAT, ABCD3, ABCE1, ABCF3, ABHD14B, ABR, ACAA2, ACACA, ACACB, ACAD11, ACAD9, ACADL, ACADM, ACADS, ACADSB, ACADVL, ACAT1, ACIN1, ACLY, ACO1, ACO2, ACOT12, ACOX1, ACSF2, ACSL1, ACSL5, ACSM1, ACSM3, ACSM5, ACSS1, ACSS2, ACTN1, ACTN4, ACTR1A, ACTR2, ACY1, ACY3, ADAR, ADD1, ADD3, ADH1A, ADH5, ADK, ADSL, AFG3L2, AGL, AGO1, AGO2, AGRN, AGXT2, AHCY, AHCYL1, AHCYL2, AHNAK, AHNAK2, AHSA1, AIFM1, AK4, AKAP1, AKAP12, AKAP8, AKAP9, AKR1A1, ALDH1A1, ALDH1L1, ALDH2, ALDH3A2, ALDH4A1, ALDH5A1, ALDH6A1, ALDH7A1, ALDH8A1, ALDH9A1, ALDOB, ALDOC, AMACR, AMBP, ANK2, ANK3, ANKFY1, ANKHD1, ANKRD17, ANP32A, ANP32B, ANPEP, ANXA1, ANXA11, ANXA2, ANXA3, ANXA4, ANXA5, ANXA6, ANXA7, AP1B1, AP2A1, AP2A2, AP2B1, AP2M1, AP3B1, APEH, API5, APMAP, APOA1, APOA4, APOE, AQR, ARCN1, ARF4, ARFGEF1, ARFGEF2, ARG1, ARHGAP1, ARHGDIA, ARHGEF1, ARHGEF12, ARPC2, ARPC4, AS3MT, ASCC3, ASL, ASPH, ASS1, ATL3, ATP13A1, ATP1A1, ATP1A2, ATP1A3, ATP1B1, ATP2A2, ATP2B1, ATP5F1A, ATP5F1B, ATP5F1C, ATP5PB, ATP6V1A, ATP6V1B2, ATP6V1C1, ATP6V1E1, ATP6V1H, ATXN10, ATXN2, ATXN2L, BAG3, BAG6, BCAM, BCAP31, BCL2L13, BCLAF1, BDH2, BHMT, BICC1, BIRC6, BLMH, BLTP3B, BLVRA, BLVRB, BPHL, BPNT1, BRAP, BZW1, C3, C4B, C9, CA2, CA3, CAB39, CAB39L, CACNA2D1, CAD, CADPS, CALB1, CALD1, CALM1, CALR, CALU, CAMK2A, CAND1, CANX, CAP1, CAPN1, CAPN2, CAPRIN1, CAPZA2, CAPZB, CASR, CAST, CAT, CAVIN1, CAVIN2, CCAR1, CCAR2, CCDC186, CCDC25, CCDC47, CCDC9, CCS, CCT2, CCT3, CCT4, CCT5, CCT6A, CCT7, CCT8, CD36, CD47, CDC37, CDC42BPA, CDC42BPB, CDH16, CDK5RAP3, CELF1, CELF2, CERT1, CFDP1, CFL1, CGNL1, CHD4, CHDH, CHERP, CKAP4, CKAP5, CKB, CLIP1, CLIP2, CLMN, CLTB, CLTC, CLU, CLUH, CMBL, CNBP, CNDP2, CNN2, CNOT1, CNOT12, CNOT4, COBLL1, COL12A1, COL14A1, COL15A1, COL18A1, COL1A2, COL2A1, COL4A1, COL4A2, COL4A3, COL5A3, COL6A1, COL6A2, COL6A3, COL6A5, COL6A6, COL7A1, COPA, COPB1, COPB2, COPE, COPG1, COPG2, COPS2, CORO1A, CORO1C, COX5A, CPEB2, CPEB3, CPEB4, CPN2, CPNE1, CPNE3, CPS1, CPSF2, CPSF6, CPT1A, CPT2, CRAT, CROT, CRYL1, CRYZ, CSAD, CSDE1, CSE1L, CSPG4, CSRP1, CTH, CTNNA1, CTNNB1, CTNND1, CTTN, CUBN, CUL1, CUL2, CUL4B, CUL5, CYB5A, CYB5R3, CYC1, CYFIP1, CYP2E1, CYP4B1, CYRIB, DAB2, DAG1, DAP3, DARS1, DAZAP1, DBN1, DBT, DCN, DCTN1, DDB1, DDOST, DDX1, DDX17, DDX19A, DDX39A, DDX39B, DDX3X, DDX3Y, DDX42, DDX46, DDX5, DDX6, DES, DHX15, DHX29, DHX30, DHX36, DHX9, DIAPH1, DICER1, DIS3L2, DLAT, DLD, DLG1, DLST, DMGDH, DMXL1, DNAJA1, DNAJA2, DNAJC13, DNAJC3, DNM1, DNM1L, DNM2, DOCK1, DPEP1, DPT, DPYS, DPYSL2, DSP, DST, DYNC1H1, DYNC1I2, DYNC1LI1, DYSF, DZIP3, ECHS1, ECI1, ECM1, ECPAS, EDC4, EEA1, EEF1A1, EEF1D, EEF1G, EEF2, EEFSEC, EFL1, EFTUD2, EHD1, EHD3, EHD4, EHHADH, EIF2B5, EIF2S1, EIF2S2, EIF3A, EIF3B, EIF3C, EIF3D, EIF3E, EIF3F, EIF3G, EIF3H, EIF3I, EIF3L, EIF4A1, EIF4A2, EIF4A3, EIF4B, EIF4ENIF1, EIF4G1, EIF4G2, EIF4G3, EIF4H, EIF5, EIF5A, EIF5B, ELAVL1, ELAVL2, ELAVL3, ELAVL4, EMC1, EMILIN1, ENO3, ENPEP, ENTPD5, EPB41, EPB41L1, EPB41L2, EPB41L3, EPHX2, EPPK1, EPRS1, ERAP1, ERC1, ERLIN2, ESRP1, ESRP2, ESYT1, ETF1, ETFA, ETFB, ETFDH, EWSR1, EXOC1, EXOC2, EXOC3, EXOC4, EXOC6, EXOC8, EZR, F2, FABP1, FABP4, FAF1, FAH, FAM120A, FAM120C, FARP1, FARSA, FARSB, FASN, FASTKD2, FASTKD4, FBL, FBLN1, FBN1, FBP1, FERMT2, FGA, FGB, FGG, FGGY, FH, FHOD1, FKBP15, FKBP4, FLII, FLNA, FLNB, FMNL1, FMO1, FMO5, FMR1, FN1, FNBP1, FNDC3A, FNDC3B, FRAS1, FREM2, FRYL, FTCD, FTH1, FUBP1, FUBP3, FUS, FXR1, FXR2, FYCO1, G3BP1, G3BP2, GAK, GALM, GAPVD1, GART, GBE1, GBF1, GCC2, GCDH, GCLC, GCLM, GCN1, GDA, GDI1, GDI2, GEMIN5, GET3, GFM1, GFM2, GFPT1, GGCT, GGT1, GIGYF2, GIMAP4, GK, GLG1, GLO1, GLOD4, GLS, GLUD1, GLUL, GLYAT, GLYCTK, GMPS, GNAO1, GNMT, GOLGA3, GOLGA4, GOLGB1, GOT1, GOT2, GPD1, GPHN, GPI, GPT, GPX3, GRAMD1B, GRHPR, GRIPAP1, GRSF1, GSDMD, GSN, GSPT1, GSR, GSS, GSTM1, GSTP1, GSTZ1, GTF2I, GTPBP1, GUCY1B1, GUF1, GYG1, GYS2, H1-0, H1-5, H2AX, H6PD, HAAO, HABP4, HADH, HADHA, HADHB, HAGH, HAL, HARS1, HBS1L, HDAC6, HDLBP, HECTD1, HELZ, HELZ2, HGD, HIBCH, HINT1, HIP1, HIP1R, HK1, HMGB1, HMGCS2, HMGN5, HNRNPA1, HNRNPA2B1, HNRNPAB, HNRNPC, HNRNPD, HNRNPF, HNRNPH1, HNRNPH2, HNRNPH3, HNRNPK, HNRNPL, HNRNPLL, HNRNPM, HNRNPR, HNRNPUL1, HNRNPUL2, HOOK1, HOOK3, HPD, HPX, HSD11B1, HSD17B11, HSD17B4, HSDL2, HSP90AB1, HSP90B1, HSPA12A, HSPA4, HSPA4L, HSPA5, HSPA8, HSPA9, HSPD1, HSPE1, HSPG2, HSPH1, HTATSF1, HTT, HUWE1, HYKK, HYOU1, IARS1, IARS2, IBTK, ICAM1, IDE, IDH1, IDH2, IDH3A, IDH3B, IFIH1, IGBP1, IGF2BP2, ILF2, ILF3, IMMT, IMPA1, INA, INMT, INPP5F, INPPL1, IPO5, IPO7, IPO9, IQGAP1, IQGAP2, IQSEC1, IREB2, ISOC1, ITGA1, ITGA3, ITGAV, ITGB1, ITIH1, ITIH2, ITIH4, ITIH5, ITPR1, ITPRID2, IVD, JUP, KANK2, KARS1, KCTD12, KHDRBS1, KHK, KHSRP, KIF13B, KIF1C, KIF21A, KIF5B, KLC4, KMO, KNG1, KPNA3, KPNB1, KTN1, KYNU, LACTB2, LAMA1, LAMA2, LAMA3, LAMA4, LAMA5, LAMB1, LAMB2, LAMC1, LAMP1, LAMP2, LAP3, LARP1, LARP4, LARP4B, LARS1, LASP1, LCP1, LDHA, LDHB, LDHD, LETM1, LIFR, LIMA1, LMAN1, LMNA, LMNB1, LMNB2, LONP1, LPP, LRBA, LRP1, LRP2, LRPAP1, LRPPRC, LRRC59, LRRFIP1, LRRK2, LSM12, LSM14A, LTA4H, LTBP1, LUM, LYPLA1, MACF1, MAGED1, MANF, MAP1A, MAP1B, MAP2, MAP2K1, MAP3K5, MAP4, MAPK1, MAPRE1, MAPRE3, MAPT, MARF1, MAT1A, MATR3, MBNL2, MCCC1, MCCC2, MDH1, MDH2, ME1, MEP1A, MEP1B, MFAP1, MFN2, MIA2, MIA3, MINK1, MIOX, MKRN2, MLEC, MMRN2, MMUT, MON2, MOV10, MPRIP, MRPL1, MRPL11, MRPL12, MRPL13, MRPL19, MRPL21, MRPL22, MRPL28, MRPL3, MRPL37, MRPL44, MRPL45, MRPS10, MRPS2, MRPS22, MRPS23, MRPS27, MRPS30, MRPS31, MRPS35, MRPS5, MRPS7, MRPS9, MSI2, MSN, MSRA, MTDH, MTHFD1, MTIF2, MTOR, MTPAP, MVP, MYBBP1A, MYEF2, MYH10, MYH11, MYH14, MYH9, MYL6, MYLK, MYO18A, MYO1C, MYO1D, MYO6, MYOF, NAA15, NAA25, NACA, NARS1, NBAS, NBEA, NCAM1, NCDN, NCEH1, NCKAP1, NDRG1, NDRG2, NDRG3, NDUFA13, NDUFS1, NDUFV1, NDUFV2, NDUFV3, NEDD4, NEFH, NEFL, NEFM, NES, NFS1, NHLRC2, NIBAN1, NID1, NID2, NISCH, NMI, NMT1, NOA1, NOMO1, NONO, NOVA1, NOVA2, NPEPPS, NPM1, NPNT, NSF, NSFL1C, NSUN2, NUCKS1, NUCLEOLIN, NUDC, NUDT19, NUFIP2, NUMA1, NUP214, NXF1, OASL, OGDH, OLA1, OPA1, OPLAH, OSBP, OSBPL8, OTC, OTUB1, OTUD4, OXCT1, P4HB, PA2G4, PABPC1, PACS1, PACSIN2, PAFAH1B1, PAH, PAICS, PAIP1, PALM, PAN3, PAPSS2, PARP12, PARP9, PARVA, PATL1, PCBD1, PCBP1, PCBP2, PCCA, PCCB, PCK1, PDCD11, PDCD6IP, PDE2A, PDGFRB, PDHA1, PDIA3, PDIA4, PDIA6, PDS5B, PDXK, PDZK1, PEBP1, PECR, PFKL, PFN1, PGD, PGK1, PGM2, PGM3, PICALM, PIPOX, PITPNB, PITRM1, PKLR, PKM, PKN1, PKN2, PKP1, PLEC, PLP1, PLS1, PLS3, PLVAP, PLXNB2, PNPT1, PODXL, POF1B, POLR2A, POLR2B, POLRMT, POR, POSTN, PPA1, PPA2, PPCS, PPFIA1, PPIA, PPIB, PPID, PPL, PPP1R12A, PPP1R21, PPP1R7, PPP2R1A, PPP5C, PPP6R3, PRDX2, PRDX3, PRDX5, PRDX6, PRELP, PREP, PREPL, PRKAR2A, PRKCSH, PRMT1, PRODH, PRPF19, PRPF40A, PRPF8, PRRC2A, PRRC2B, PRRC2C, PSMA3, PSMA4, PSMA6, PSMA7, PSMC1, PSMC2, PSMC5, PSMD1, PSMD11, PSMD12, PSMD13, PSMD2, PSMD3, PSMD5, PSME1, PSPC1, PTBP1, PTBP2, PTBP3, PTCD1, PTCD2, PTCD3, PTER, PTGR3, PTK2, PTPN23, PTPRA, PUF60, PUM1, PUM2, PURA, PURB, PURG, PXDN, PYGB, PYGL, PZP, QDPR, QKI, R3HDM1, R3HDM2, RAB10, RAB11B, RAB1A, RAB2A, RAB3GAP1, RAB3GAP2, RABEP1, RABGAP1, RABGAP1L, RACK1, RAI14, RALGAPA1, RALY, RANBP2, RANBP3, RANGAP1, RAP1GDS1, RARS1, RARS2, RB1CC1, RBBP6, RBM10, RBM12, RBM14, RBM15, RBM17, RBM25, RBM26, RBM39, RBM46, RBM47, RBM5, RBMS1, RBMS2, RBPMS2, RC3H1, RC3H2, RDX, RGN, RHOT2, RIGI, RIPK1, RLN2, RNF213, RNF214, RNH1, ROCK1, ROCK2, RPL10, RPL12, RPL13, RPL13A, RPL18, RPL18A, RPL19, RPL22, RPL23A, RPL3, RPL34, RPL4, RPL5, RPL7, RPL7A, RPL8, RPL9, RPN1, RPN2, RPS11, RPS12, RPS13, RPS14, RPS15A, RPS19, RPS2, RPS20, RPS3, RPS4X, RPS5, RPS6, RPS6KA3, RPS8, RPS9, RPSA, RPUSD4, RRBP1, RTCB, RTN1, RTN3, RTN4, RUFY1, RUFY3, RUVBL2, S100A14, SAFB, SAMD9L, SAMM50, SARDH, SBDS, SCARB2, SCIN, SCP2, SCRN2, SDHA, SEC14L2, SEC16A, SEC23IP, SEC24C, SEC24D, SEC31A, SEC61A1, SEC63, SECISBP2L, SEPHS2, SEPTIN11, SEPTIN7, SEPTIN9, SERBP1, SERPINF2, SERPINH1, SET, SF3A1, SF3A3, SF3B1, SF3B2, SF3B3, SF3B4, SFN, SFPQ, SHMT1, SHTN1, SIGIRR, SKIC2, SKIC3, SLC12A1, SLC12A3, SLC12A5, SLC22A6, SLC22A8, SLC25A13, SLC25A3, SLC25A4, SLC25A5, SLC27A2, SLC27A5, SLC34A1, SLC37A4, SLC39A7, SLC3A2, SLC4A4, SLIRP, SLK, SLMAP, SMARCC2, SMC1A, SMC3, SMG1, SNAP91, SND1, SNRNP200, SNRNP70, SNTB2, SNX1, SNX2, SNX27, SNX4, SNX5, SNX6, SNX7, SOD1, SOD2, SON, SORD, SORL1, SPAG9, SPTAN1, SPTB, SPTBN1, SPTBN2, SQOR, SRI, SRP54, SRP68, SRRM1, SRRM2, SRRT, SRSF1, SRSF10, SRSF2, SRSF3, SRSF4, SRSF5, SRSF6, SRSF7, SSB, SSBP1, ST13, STAB1, STAT1, STAT5B, STAU2, STIM1, STIP1, STRAP, STRBP, STT3A, STXBP1, SUB1, SUCLA2, SUCLG1, SUCLG2, SUGCT, SUGT1, SUMO1, SUPT5H, SUPT6H, SUPV3L1, SYMPK, SYNCRIP, SYNE1, SYNE2, SYNJ1, SYNRG, TAGLN, TAGLN2, TALDO1, TARDBP, TARS1, TASOR, TAX1BP1, TBC1D8B, TBC1D9B, TBCB, TBCD, TCERG1, TCP1, TDRD3, TDRD7, TECR, TFAM, TFG, TGFBI, TGM1, TGM2, TGM3, THBS1, THNSL2, THOC1, THRAP3, TIA1, TIAL1, TINAG, TIPRL, TJP1, TJP2, TKFC, TKT, TLN1, TLN2, TMEM205, TMEM214, TMX3, TNC, TNPO1, TNPO2, TNRC6B, TNS1, TNXB, TOM1L2, TOMM70, TOP3B, TPI1, TPM1, TPM2, TPM3, TPM4, TPP2, TPR, TRA2A, TRA2B, TRAP1, TRAPPC8, TRIM25, TRIM28, TRIM56, TRIO, TRIP11, TRNAU1AP, TSLIG3A, TSN, TSNAX, TUBB4A, TUT7, TWF1, TXLNA, TXLNG, TXN, TXNRD1, UAP1, UBA1, UBA2, UBAP2L, UBE3A, UBR3, UBR4, UFL1, UFM1, UGDH, UGGT1, UGP2, UGT1A1, UGT3A2, UMOD, UNC45A, UPF1, UPF2, UQCRC2, UROC1, USO1, USP10, USP14, USP15, USP19, USP24, USP4, USP47, USP5, USP7, USP9X, UTRN, VAC14, VAPA, VARS1, VCAN, VCL, VCP, VDAC1, VDAC2, VIL1, VIM, VPS13C, VPS13D, VPS35, VPS50, VPS51, VPS53, VPS8, VWA5A, VWA8, VWF, WDR1, WDR6, WNK1, XDH, XPNPEP1, XPO1, XPO7, XRN1, XYLB, YARS1, YBX1, YLPM1, YTHDC1, YTHDC2, YTHDF1, YTHDF2, YTHDF3, YWHAB, YWHAE, YWHAH, YWHAQ, YWHAZ, ZC3H11A, ZC3H14, ZC3H7A, ZC3H7B, ZC3HAV1, ZCCHC24, ZFR, ZMPSTE24, ZNFX1, ZRANB2, ZYX, ZZEF1
Column: 41467_2023_37494_MOESM5_ESM.xlsx-Comparison_across_organs-Gene_name
Caption: in the brain, kidney, and liver, respectively (Fig. 3b, top panel and Supplementary Data **2**)  Supplementary Data 2

Paper: PMC10097726 (part 2 of 2)
